Source: Rummagene, which extracts columns of genes from supplementary tables. Genes are given as human symbols even where the study used another organism, and not in the table's order.

Genes (58): ABCB1 ABCC10 ABCC2 ABCC4 ABCG2 ACE AGTRAP AHR ANPEP B2M CES2 CLU CYP1A1 CYP1A2 CYP2A6 CYP2B6 CYP2C19 CYP2C8 CYP2C9 CYP2D6 CYP2E1 CYP3A4 CYP8B1 DPYD FGA FGG FMO1 FMO2 FMO3 GGT1 GSTM1 HAVCR1 HLA-B HLA-C HLA-DRB1 LCN2 NAGA NAT1 NAT2 NR1I2 NR1I3 POR SLC15A2 SLC22A1 SLC22A11 SLC22A6 SLC22A8 SLC35D1 SLCO1A2 SLCO1B1 SLCO1B3 SLCO2A1 SLCO2B1 SLCO3A1 SLCO4A1 SLCO4C1 SULT1A1 TFF3
Column: pgen-29-167-s005.xlsx-Sheet3-Weighted_WC_FST_between_our_dataset_and_4_populations_from_KGP_and_AGV

Genes (64): ABCB1 ABCC10 ABCC2 ABCC4 ABCG2 ACE AGTRAP AHR ANPEP B2M CES1 CES2 CLU CYP1A1 CYP1A2 CYP2A6 CYP2B6 CYP2C19 CYP2C8 CYP2C9 CYP2D6 CYP2E1 CYP3A4 CYP3A5 CYP3A7 CYP8B1 DPYD FGA FGG FMO1 FMO2 FMO3 GGT1 GSTM1 HAVCR1 HLA-B HLA-C HLA-DRB1 IL18 LCN2 NAGA NAT1 NAT2 NR1I2 NR1I3 POR SLC15A2 SLC22A1 SLC22A11 SLC22A6 SLC22A8 SLC35D1 SLCO1A2 SLCO1B1 SLCO1B3 SLCO2A1 SLCO2B1 SLCO3A1 SLCO4A1 SLCO4C1 SULT1A1 TFF3 TOMM40L UGT1A1
Column: pgen-29-167-s003.xlsx-S1__High_Quality_Variants_in_Ba-Unnamed_8

Genes (49): ABCB1 ABCC10 ABCC2 ABCC4 ABCG2 ACE AGTRAP ANPEP CES1 CLU CYP1A1 CYP1A2 CYP2A6 CYP2C8 CYP2D6 CYP2E1 CYP3A4 CYP3A7 DPYD FGA FGG FMO1 FMO2 GGT1 GSTM1 HLA-B HLA-C HLA-DRB1 LCN2 NAGA NAT1 NR1I3 POR SLC15A2 SLC22A1 SLC22A11 SLC22A6 SLC22A8 SLC35D1 SLCO1A2 SLCO1B1 SLCO2A1 SLCO2B1 SLCO3A1 SLCO4A1 SLCO4C1 SULT1A1 UGT1A1 UGT1A10
Column: pgen-29-167-s004.xlsx-novel_SVS_class-Unnamed_8

Genes (65): ABCB1 ABCC10 ABCC2 ABCC4 ABCG2 ACE AGTR2 AGTRAP AHR ANPEP B2M CES1 CES2 CLU CYP1A1 CYP1A2 CYP2A6 CYP2B6 CYP2C19 CYP2C8 CYP2C9 CYP2D6 CYP2E1 CYP3A4 CYP3A5 CYP3A7 CYP8B1 DPYD FGA FGG FMO1 FMO2 FMO3 GGT1 GSTM1 HAVCR1 HLA-B HLA-C HLA-DRB1 IL18 LCN2 NAGA NAT1 NAT2 NR1I2 NR1I3 POR SLC15A2 SLC22A1 SLC22A11 SLC22A6 SLC22A8 SLC35D1 SLCO1A2 SLCO1B1 SLCO1B3 SLCO2A1 SLCO2B1 SLCO3A1 SLCO4A1 SLCO4C1 SULT1A1 TFF3 TIMP1 UGT1A1
Column: pgen-29-167-s002.xlsx-Coverage_Data-Coverage_Summary_Per_Amplicon_Across_The_Targetted_Genes

Paper: PMC6675649
